Paper: PMC12531768
Source: Rummagene, which extracts columns of genes from supplementary tables. Genes are given as human symbols even where the study used another organism, and not in the table's order.

Column: crc-24-0167_supplementary_table_3_suppst3.xlsx-Supp_Table3-Unnamed_4
Genes (17): CTNNB1, MUC6, CDKN2A, KRAS, ARID2, RBM10, PIK3CA, DNMT3A, B2M, CTNND1, PBRM1, TP53, RB1, ARID1A, KANSL1, SMAD4, ATM

Column: crc-24-0167_supplementary_table_11_suppst11.xlsx-Supp_Table11-Supplementary_Table_11_Sample_and_Patient_Number_with_Conserved_Enhancer_Mutation
Genes (1594): GSN, SKAP1, ZNF385B, MIS18BP1, MAP3K2, DPH6, STAT5A, NFKBIZ, IFT22, SLC22A2, TMEM26, CYGB, SPOCK1, NFKBIA, RTN4IP1, SYTL2, LAMC2, MTRES1, MTHFD2L, SUPT3H, RIPK2, MAP2, SLC1A4, SLC17A5, UBAC2, FOSB, SIRPG, PDLIM3, LAMC1, TACSTD2, SUSD4, FBN2, RAPGEF4, NYNRIN, PLK2, KLF3, UPP2, MAF, PAH, IER5, ITGA1, CTAGE1, PSIP1, LRATD2, ADRB1, MAB21L3, ADGRG5, NNT, TMSB4X, TSPAN18, MCF2L2, EML4, PROM1, SHROOM3, AMELX, CDH13, ATG4C, FABP5, CNNM3, ZFP90, GREB1L, IGF2BP1, HAP1, PELI1, CACHD1, TTC32, DUSP5, PCGF5, RPS3A, IRF5, FOXD3, ATXN10, ZFHX3, FXYD4, SLX4IP, PLCB4, BCAS3, OR52W1, UTP11, C8orf74, LHFPL2, UBE2A, ADAM19, LGR4, LMO7, ANKS1A, SOBP, DYNC1LI2, SPEN, UPK3A, BZW1, MRC2, TMEM97, CLVS1, KCNG1, STRN, DENND1B, HOXA5, NTN4, SOX30, DMAP1, ADHFE1, SASH1, DPY19L3, USP24, BHLHE22, FA2H, PACS1, ENC1, GJB6, APCDD1L, RASGRP3, NEK7, FAM133B, SMURF2, TBC1D2, TBX5, BNIP3, DGKD, CEP68, NKX2-3, SH3BGRL2, PPP1CB, ADNP, PTPN3, EDEM1, DTNBP1, TBL1X, E2F7, ZNF652, RASAL2, BTG4, PSD4, BMP7, IRF2BP2, OSR1, ZG16B, FBXO31, MRPS27, ADSS2, KICS2, PSMD7, JAG1, WNT16, NR2C1, PARP1, SEC16A, APIP, MCU, HS3ST3A1, SLC2A12, SCIN, FRMD6, PARD6B, TEAD1, C1QTNF5, OXGR1, IFT70A, UBE2F, PCSK6, FIG4, EPB41L4B, MACROH2A1, SLC25A28, GPR173, ST8SIA2, CLIC5, FBXL14, LNX1, LIMCH1, NKX6-3, PLG, COA8, SEMA6D, MGAT3, FARSB, RALGAPA2, ERN1, CTTNBP2, TGFB3, TANC1, SRP9, PGPEP1L, HIBADH, C17orf78, PCDHGC5, CPEB4, FGFR2, MMP24, NCOA7, IMMP2L, PTPRM, PON3, PROC, MRTFA, MAP3K5, RPF1, SLC40A1, LRSAM1, RANBP2, UBE2D2, MOB4, HAS2, TMEM17, RAB20, GREM2, HHEX, MSI2, MUC4, ST18, PRPS1L1, BAIAP2, TNFSF18, SMPD3, GTF3C4, TSC22D2, CPED1, TM4SF20, TEX35, SLC35G1, TMEM181, FNDC3A, ARID5B, SPINK2, DLG1, GDF6, SIPA1L1, CRIP2, CNBD2, DSC1, GPR135, ZBTB17, NEURL1B, PLCB1, TOR1B, DOP1B, ARAP3, IL1RN, DOCK2, HACD2, TOP1, PSD3, ADRB2, PEPD, SAP25, CRYL1, ME3, NUBPL, HIF1A, SLC44A5, TP53AIP1, GCLM, CXCL2, PRKCI, CCL20, NCALD, TGFBI, EPAS1, SCG5, NOL11, WDR76, RUNX1, TMED10, ZBTB20, ABCC3, POU2F1, LTV1, CYRIB, MED14, SAMD4A, CHRDL2, ORAI1, FYB1, AGFG2, MGAT5, ROCK1, KLHL23, EZH2, RPH3AL, JADE2, TIMM21, DNASE2B, SSB, NR3C1, ANXA2R, GLIS3, MAPK1IP1L, TET2, CLDN5, ZNRF3, CEBPB, CLNS1A, NSUN7, FOXA1, ITPR3, GPR6, JAZF1, SPRY1, EEF1A1, ACVR1C, CRTC3, RFX3, TOX2, H1-0, ATP2B1, EPHB1, EIF4E3, ADORA2A, P3H2, XTBD1, CMIP, RPS6KL1, MTX2, BLM, CRISPLD2, ATP2A3, BMP4, TNFAIP3, FOXL2, PMFBP1, PSMG1, RBM47, CXXC5, MOXD1, VPS13A, FNIP2, COX10, TCP11, LATS2, SLC26A7, SEMA3E, ZDHHC1, ARHGAP24, NSMAF, ECI2, SLC27A6, ZFYVE19, STOM, SMAD5, AAK1, PFN2, CPM, NFIB, ASB4, INSIG2, CNTN1, MAFB, CHML, RUBCN, ARHGAP32, NEURL1, SLC10A6, AKAP6, AMOTL2, ANKRD23, BCL10, FASLG, SLC22A3, FBXO32, PLXND1, SEMA3C, TANK, LRMDA, FAM9B, PIK3R1, RAB14, EQTN, ATG16L1, CABLES1, FN1, ABCE1, ABCG1, ALDH1L1, AREL1, PSMA6, CLK3, SALL1, ZDHHC7, NCK2, FHIP1B, CLIC4, BCKDHB, HUNK, ZFP36L1, IVNS1ABP, PDLIM4, MUC20, FAM171A1, CXCR3, OTX1, GREM1, JPH1, PAX1, NACA2, ZNF705B, CDCA7, MRPS23, DPT, MTAP, ARHGAP23, SEC14L1, ABL2, EPS8, FOXF2, ADCY9, PPP3CA, GABRP, ERLIN1, SLC51B, SLC25A33, FRY, RASL12, KREMEN1, LY96, SSR3, MRPS6, ABRA, LRRN1, RAPH1, PAM16, LMX1A, ENO1, PCLO, CYP26A1, EGLN3, IFNK, STK10, TAF8, ZC2HC1A, GTF3A, TTLL5, AFAP1L2, BCAR1, PXYLP1, MYOF, ETV3, MFSD6, RNF19A, ELAPOR1, VDAC1, CDC42BPA, IFNE, JUP, CDH6, B4GALNT3, HK1, GLIS2, SH2D4A, LAPTM4A, RIPOR2, DMRT1, AFM, ABCA4, MEDAG, HES1, OSMR, GATA3, MST1R, F3, PPP3CB, PTBP2, COX4I2, TRAF4, ARHGAP42, IGF1, MAGI3, PRKCQ, TOP2B, CYB5A, PKIA, PAX8, EDC3, FANCC, TBX4, HSF2BP, CFDP1, CDK6, ESRRG, FOXO1, DIAPH1, TM4SF4, REEP3, NXPH3, ZNF469, CFTR, EVX1, KCNN3, TGFBR2, EFNB1, PRKAA1, CMC2, DIP2B, MYLK, B3GNT5, DYSF, SNRPA1, P3H4, P2RX1, SETMAR, SPTSSA, ZNF678, LGALS3, PBX1, PLXDC1, PTGER2, MAP3K1, SLC1A2, SRGAP3, NEFM, NFATC4, SPATS2L, UBE2U, ZNF704, OTUD3, KITLG, CPVL, CRIM1, ANKRD40, BMAL2, MLXIP, RGS21, PDLIM1, KCTD18, PSAT1, FOS, STUM, KDM1A, MBOAT1, UGCG, PHACTR2, ZBTB18, KANSL1L, PEBP4, STN1, AGR3, PRLR, BOD1L2, HSD17B3, CAPN8, BEND6, NFATC2, ASB1, COQ2, USP40, PTPRO, SOX9, CHRNA9, CD82, MAP2K6, VAC14, CCDC68, SIK1, ACVR1, RFLNA, YAP1, KIRREL3, KDM7A, TLE3, NOTCH1, ERP27, CAMK1D, ATG5, FAM20C, CHD6, TGFB2, BNC1, TANC2, DENND4A, PAQR9, DYNC1I1, BCOR, PKM, PON2, LRRC37A3, PPCDC, AASDH, FLRT3, IRF2, MYC, AHR, CACNG5, TXNDC5, DAZL, PROCR, TSPAN13, AOPEP, SOCS7, C5orf63, MCM6, TFAP2C, PGAM4, CENPV, EXD3, KLF5, SORBS1, MYO1E, ERC1, FXN, FOSL2, TXNDC16, ZNF618, LHX8, PRDX5, OLA1, KCTD6, ATP6V0D1, EFNA5, AQP2, TACC3, PDCD5, RSU1, ZHX2, ARHGAP5, DUSP4, ACADL, SGPP2, IFNAR2, CAPZA2, GAN, TNIK, TWIST2, SLC7A11, TMCC1, HIF1AN, RHBDF2, SORBS2, CAMKV, SLC22A4, KIF18A, NOG, IGF1R, EFNB2, GOLIM4, CCDC148, OMA1, SLA, POLD3, ATP13A3, TNFSF15, TMC1, PDCD4, ZBTB46, KCTD14, TNNI1, HYI, CDKN2AIP, CITED2, C11orf58, CBX4, FOXA2, COPRS, USP9X, BZW2, ZFP36L2, PARD3B, SEPTIN5, KAT6B, MGP, RETREG1, RASAL1, SH3BP4, KCNAB1, C1orf115, SLC6A7, STAT3, LDHAL6B, SUSD1, NXT1, ZNF438, CREB3L1, SKI, SEMA3A, C17orf67, CACNA1C, RICTOR, VEZF1, ARHGAP6, CD44, TCN1, TTLL1, CMTM4, BDH1, CCN2, ANAPC1, TPRG1, PLPP6, NOS1AP, ISL1, POU5F1B, LDLRAD3, ARHGAP21, FCRL5, PSMG4, SLC1A7, PPP1R3B, NSMCE2, PDE11A, CENPU, LSM14A, SLC34A2, GABBR2, EGFR, AOC1, SLC67A2, IGFN1, IL38, RNASEH2B, IMPA2, THBS1, ARRB1, GMDS, CARMIL1, ITPKB, HEY1, ARID1B, ELFN2, MBNL2, HOPX, CRIP1, LACC1, CHD9, SLC12A2, PRCP, NDFIP2, NINJ2, KLF12, TP63, SERBP1, MIPEP, LTBP1, SENP2, TNP1, DST, BCAS1, ALDH1A3, NAV1, TTC7A, SPAG9, PRCD, GNAT3, WNT7B, SRCIN1, ASPRV1, NFU1, OAT, RAD23B, LAMP1, ERCC4, RAP2B, TM2D1, PIGM, TOX, PRAC1, TRPC1, HOXB9, MAP9, MTMR12, EHHADH, KRT83, REDIC1, EN2, NTSR1, LTBP2, PER2, GPR20, GTF2A1, MAPK8, FAIM2, TBC1D16, FEZ2, AHSG, LYVE1, CITED4, DBX1, USP44, AKT3, DUSP10, CGNL1, TLR5, TGIF1, ACOXL, TSEN15, QDPR, PALLD, HOXB1, DRC2, RAPGEF2, SLC2A13, B3GAT1, CA9, CPN2, HIC1, KCNMA1, SLC29A3, MAP1B, PROX1, RBM20, FNDC3B, TMX4, ERCC1, B3GNT2, TFAP2A, PLB1, ICAM2, ADGRL3, NMD3, FIBCD1, SOAT1, CCN4, RMND5A, BHLHE40, BDNF, RBMS3, MYF6, WDSUB1, CCN1, PGCKA1, RND3, MTARC2, RER1, DISP2, ADSL, MIEF1, PARVA, HMGA2, LRRC32, KCNH2, PPARA, BOD1, SLC5A10, HERC1, FGF3, ARFIP1, ERI3, LRFN2, KRT85, SRR, ATP6V1G3, ADRM1, NGFR, FAT1, GTSF1L, SPRED1, MARCHF3, PLCE1, PGS1, CBLB, SLAMF9, NSG2, ECHDC3, CUBN, PUM2, OCLN, CDKN3, ABHD16B, ANKRD28, ABCC4, PLCH2, P4HA2, PRTFDC1, SCMH1, PRR15, FANCL, TCF7L1, MORC3, ZNF696, TCF7L2, RXFP2, VGLL4, RGS9, NAB2, SLC22A1, PTGR3, STK38L, ITGB1, RPS24, SYPL1, LYPLAL1, PHLDA1, SIRPA, ASB7, IFNGR1, ZFAND5, ABI3BP, FRMD5, TIPARP, ST14, GUCY1A1, ZAR1, ATP5MC3, CFAP418, SPECC1L, AXIN2, ARHGEF39, CD93, IL6ST, PLEKHG1, RND1, DOCK9, CDK5R1, HTRA4, COLEC10, PRPF18, COL4A2, PLCL2, SLC28A3, GCOM1, EDN1, RAI1, PBOV1, EPHB2, AOX1, ATP6V1F, PHB1, NR4A2, TM9SF3, NR2F2, AIG1, LIFR, CYP1B1, UCHL3, PI4K2A, SOX14, ADAT2, RERE, TVP23C, PLEKHA2, LY86, EEIG1, NCAM1, C1orf105, STON2, C15orf62, WWTR1, COL8A1, ZNF503, GNA14, MYO18A, NRP1, MYO10, KLLN, MRPS30, TMEM212, BCL2L11, SARAF, RBMS1, SPRY4, CDCA7L, PLEKHM3, TBCCD1, NHSL2, FRMD4A, WDR72, TMEM268, KRR1, KIAA1217, TTC33, NAIF1, GTF2H2C, POU2F2, CEP135, ELF3, CAPZA3, NDRG1, RAI14, JAKMIP3, KCTD2, SLC37A3, PDGFA, SP3, PPP1R17, TNFAIP6, SLCO3A1, APOH, UMODL1, GALNT15, PLEKHA1, LMO4, MYL10, KALRN, LPP, P2RY2, SPATA46, DUSP1, IYD, HDAC1, PTGES, IKZF1, ARHGAP22, ARSA, TAF4B, ZNHIT6, IMPG2, TMIGD1, DAW1, CXXC4, ABLIM1, KLF4, CCDC25, RUNX3, POGLUT3, RAB11A, DNAH17, PLEKHA7, IKZF2, C1orf21, KCNJ2, NHSL1, FHL2, NUP50, AGFG1, PCBP1, ATP1A1, ATP12A, EED, LRRC8E, ANKRD46, SMAD3, ZNF648, PREP, RAB3C, FAN1, SRGAP1, PHACTR1, ERCC6L2, FOXI1, IFT54, SPSB1, ALCAM, PDIA4, HMHB1, STEAP1, RASGEF1A, LCOR, LAMC3, SOX4, C1orf52, FANK1, ST3GAL1, PPP1R9A, RAMP1, PHF21A, MAP2K7, PRMT2, PEX10, DOCK5, AVPI1, SH3GL3, ABCB5, NOVA1, NTRK2, SEPTIN11, BBX, SH3D19, FGFR3, MAPK8IP2, NUP160, ZNF706, LIN9, DAAM1, LMTK1, PICALM, PKP1, PPM1H, CORO6, CYB561, ZNF703, IRS2, CNNM1, CLDN18, DNAH6, MON2, SEMA4F, POU2AF1, RBKS, NEUROD1, NR3C2, TSPYL2, EDAR, SUMF1, ATF1, MYLIP, MET, HGF, MED30, MARCKSL1, LIF, THRSP, KCNIP1, NGF, PPARG, CUL4A, TNS3, PDZRN4, STPG4, NR5A2, PRKCE, PARP8, MAP3K4, TRAF3IP3, TENM2, PLPP3, IRS1, PRKCH, HINT3, FBXW11, BAMBI, AKR1E2, GPR176, CTDSP2, ID1, ZPLD1, HDAC9, FOXC1, PRELID3A, FRK, BMP2, HOXC10, NIBAN2, MSX2, KLC1, POLR1F, GADD45A, CFAP73, HIPK2, SNN, LCP2, PDHB, ACTRT3, ADAM12, FMN1, CRISPLD1, TMEM163, PERP, CDH11, DUSP6, XPR1, YBX3, TULP4, RRM2B, RFTN2, C1GALT1, GNB5, PRKAG2, SLC2A9, MLKL, PITPNC1, SKIL, WDR11, ENAH, TRIM2, CMSS1, SSPN, ANLN, CEP112, INSM1, CASP3, SLC16A5, GRAP2, MECOM, LYZL1, UCHL5, APLP2, BANP, PAWR, RAD51B, DLX2, LDB2, TPBGL, MSRB3, VASN, KIF2A, STX16, GATA6, TFAP4, MYBL1, P2RY1, HABP2, TMEM230, SYDE2, SCAMP1, SLC15A1, FAM222B, SCML4, SDCCAG8, ADK, AP1S3, STC2, HK2, RNF103, TAPT1, FAM110B, PCDH1, STEAP2, PLCG2, MTMR2, ALOX5AP, SPAG1, EXOC2, SNX7, TDRD1, LYPD6B, SMC3, RARB, SEPTIN9, GLUL, S100B, PLET1, ADGRF1, HPSE2, PCDH7, PIK3C3, PGF, AQP11, TNFRSF19, ALPK2, SLC25A13, CLIC6, TRIM44, CBR4, FERD3L, COL5A2, ARPP21, INPP1, CLDN24, ARHGAP18, PTPN13, HSD11B2, SYNC, SLC25A5, UBXN2B, CPN1, CIDEA, BCAS4, CTIF, NAV2, SLC22A23, PCOLCE2, PFKFB3, CDC50B, PAG1, CREBBP, ATP7A, CCDC9B, NOCT, RHEB, ST6GALNAC2, CXCL12, SCGB1A1, GHSR, NEDD4L, NT5E, MYO1D, NTAQ1, ZFR, EEPD1, XPO4, HS3ST1, UNC13C, SERPINI1, TRAF3IP2, C1orf94, AATF, SEL1L3, GULP1, MDFIC, LYPD6, ACSM6, AMBP, PODXL, ALDH8A1, SMAD7, BTBD16, DAB2, SZT2, VIT, MARCHF10, NUDT5, UNC5CL, TRPS1, ITGA6, PRICKLE2, CDYL, EGR3, RGS1, REV3L, SLC45A4, KCNJ16, SGK1, NLK, ERBB4, GPR37L1, DIPK1C, ATP23, MCHR1, USP6NL, STYK1, KLHL25, CHST15, CTPS1, BIRC3, CADM1, PRSS22, TRIB1, CHD2, SLC9A2, APPL2, UCHL1, SUCNR1, CCDC81, EMB, CHIC2, COL14A1, ACBD6, ADAMTS9, KANK1, MAML2, SNX19, MISO1, TEKT3, PHLDA3, ZNF574, SCARA3, THUMPD3, POU3F1, RERG, ANAPC13, MTMR10, SNX14, LASP1, CRBN, COL28A1, COL1A2, PDE1C, LAMP5, PRL, RGS2, MAL2, CLDN1, MACC1, ANK1, TLR8, DEPTOR, DCBLD2, IPO9, NHSL3, DUSP22, NEBL, DDAH1, BMPER, AKAP13, USP54, NKX2-2, TRIOBP, XBP1, GIP, OLIG1, PTPN1, ARHGEF16, SCD, PTPRQ, SH3PXD2A, CD47, CDYL2, ETV1, ITPRID2, CDKAL1, IL31, KLF9, CSF2, HNF4G, MAP3K20, ETS2, HTR4, SUCLG1, LITAF, RAB11FIP4, ST3GAL4, FSCN2, CACNA1E, PPARGC1A, ID3, PLD1, EXT1, BCO1, C10orf105, ZNF593, C9orf57, ANKRD1, P2RY6, CYP7B1, MRPS28, CEBPG, EXPH5, PDK4, BTBD3, PDIK1L, HEBP2, TMX1, ACMSD, RASL11A, DCST1, PDK1, SPTSSB, CREB5, SLC44A3, ACVR2A, KCTD1, HSD11B1, GCH1, RASSF6, PTPRJ, CD36, CHD7, ZNF217, ACTG1, LGALSL, JCAD, UBASH3B, SELENOP, MTSS2, CCDC182, MAP7, OLIG3, FRYL, CLEC2L, ZNF608, PLAU, PIK3AP1, FOXQ1, RNF186, DGKZ, CLDN16, USP2, KDM2B, MLLT10, NMT2, WNT8B, NFIX, HOXA4, TOMM20, TAMM41, MAPK10, TOB1, CYP26B1, ANO1, ARL4A, UMPS, PKDCC, TRIO, MAP3K13, CRB1, DNAJB12, LRIG2, CPT2, RGS10, THADA, ST8SIA3, CYSLTR2, CPD, NCOR2, CCNL1, CDHR3, MAML3, CACNA2D1, PIK3CB, TNKS, CYTH4, PRKCA, PAX2, CD28, GDA, GRK5, PRDM16, IGF2BP2, SPIRE1, HS3ST3B1, FGF1, PTTG2, UACA, PITX1, SCG2, ATL2, EHF, VANGL1, SOX21, PON1, DLG5, PRMT2IP, TCF4, ADGRG1, SDC1, LSG1, OXR1, BET1, TJP2, DSG1, PCNX1, BBOX1, MIS18A, TOP1MT, TNFRSF11B, RGS7, AHNAK, LYZL2, CCDC185, LYL1, ZBTB38, PARP6, ARHGEF28, KLC2, QRSL1, NRN1, TMCO5A, INPP5D, SLFNL1, NRARP, ADAR, KCTD15, TNFRSF21, YWHAZ, ASAP1, SACK1G, FZD5, MARCKS, PLS1, TACR2, SLC1A1, KLF15, ATP5PO, TCF7, PJA1, SOX7, ETS1, ITGB8, FBLN1, MREG, BCL6, LSAMP, HORMAD2, IGFBP3, RBBP8, LCA5, KMO, TBX3, DGKI, DRD5, MBNL1, TNRC6B, CORO7, MKLN1, TNFRSF11A, DAPK2, SLC39A10, SMAD6, DARS1, EXOC6, GRHL2, PLEKHA5, ACSL1, SEMA3D, HOXC11, DOC2B, TSKU, TGOLN2, GUCA1A, PACSIN2, SREBF1, MGST2, ARL4C, LANCL2, PTN, WDR75, NFIA, TM4SF1, SAMD9, HAAO, SVIL, BARHL1, PIGL, CNPY1, MICU1, TPPP3, RREB1, ADGRL2, CAMK2A, EPB41L1, PRDM1, MYO5C, CPSF6, RGMA, DPYD, XCL1, ZCCHC2

Column: crc-24-0167_supplementary_table_12_suppst12.xlsx-Supp_Table12-Supplementary_Table_12_Association_between_Conserved_Enhancer_Mutations_and_Gene_Expression_in_the_Autopsy_Cohort
Genes (275): LPP, POU2AF1, SPTSSB, USP9X, FLRT3, ALDH1L1, PRL, MFSD6, PRKCH, VEZF1, FASLG, PARD6B, BTG4, NEBL, INPP1, MYF6, JAG1, FNDC3B, MAFB, IL1RN, PLD1, LSG1, ANKRD46, KCTD15, MAP3K1, ADSL, MAP3K13, NGF, ZDHHC1, LSM14A, MRC2, ZNF703, ANAPC1, ADRM1, PON2, FYB1, TOP1MT, LIF, ZNF706, LAMC2, SP3, FOXA2, SH3BP4, CDKN2AIP, BOD1L2, PIK3C3, SLC34A2, RASL11A, FAM20C, SOX9, DYNC1I1, STEAP1, ST3GAL4, BCL10, TMC1, GDF6, ZBTB46, LRRC37A3, SLC27A6, KMO, CCN2, ERN1, MSRB3, UBXN2B, ZFHX3, SZT2, ABHD16B, MBOAT1, PLEKHA1, NR5A2, HS3ST1, NEURL1B, MED14, TRAF4, FOXQ1, TM2D1, VANGL1, ARPP21, PCLO, FGFR2, GTF2A1, DOCK9, NR2F2, TCF7L2, ADGRL2, IRS2, CAPZA2, PLXDC1, EFNA5, TMED10, SALL1, ERI3, PDCD4, KLF5, BTBD16, FHIP1B, HAS2, PAG1, TNIK, HIF1A, TOP1, TNFSF18, SOX21, HABP2, GREB1L, MARCKSL1, B4GALNT3, OMA1, HOXC10, DUSP1, SLC15A1, PON3, UBASH3B, PDLIM1, TBX5, PSMG1, SCIN, RNF186, GRHL2, SIRPA, ERCC1, DCBLD2, HDAC1, GHSR, AREL1, FHL2, BCOR, ZNF652, SLC28A3, CHML, PHB1, CDCA7, RPH3AL, GTF3A, HORMAD2, ZNF696, RNF19A, DDAH1, KCTD6, KIRREL3, SRGAP1, TPPP3, RICTOR, STON2, OTUD3, ABCC4, MOXD1, BTBD3, BOD1, KLF15, IL6ST, ARL4A, HMGA2, CLDN24, UBAC2, POU5F1B, PRPS1L1, BCKDHB, STC2, SIRPG, EIF4E3, FOS, SSPN, ATP12A, LATS2, SLC2A12, HDAC9, HMHB1, EHHADH, LASP1, NMD3, PBX1, LAMC1, MCU, RGMA, RAPGEF4, ANO1, CACHD1, FAM110B, NINJ2, DISP2, RAI14, ZFAND5, NCAM1, PTPRQ, SGK1, LTBP2, SEL1L3, CFAP418, CHD2, TMX1, RUNX3, SEMA3E, KICS2, CLIC4, ST8SIA3, NCK2, SPINK2, ETS2, TCP11, DMAP1, KLF4, XPO4, LCOR, HOXC11, NTN4, TBX3, GUCY1A1, MYC, ARL4C, ANKS1A, PLPP3, PSAT1, EXPH5, SPAG1, FRMD6, NFIA, PIGM, MICU1, NR3C1, CCDC9B, NSMCE2, SLAMF9, SOX4, DUSP10, POGLUT3, TRIB1, MRPS23, MET, FBN2, BCL6, SVIL, TMEM212, USP44, LMX1A, ATP13A3, ROCK1, UBE2U, CNBD2, CLIC6, BCAS1, ACADL, DOC2B, EGLN3, FAM222B, PHACTR1, JCAD, HYI, KANSL1L, CNPY1, EXOC2, TP63, MAP9, PODXL, TACSTD2, GTF3C4, EDN1, PDGFA, TPRG1, SPTSSA, POLR1F, PDK4, FOSB, HOPX, ICAM2, RGS9, SORBS1, STEAP2, EN2, FABP5, SMURF2, BCAS4, EPB41L1, PDHB, AXIN2

Column: crc-24-0167_supplementary_table_13_suppst13.xlsx-Supp_Table13-Supplementary_Table_13_Association_between_Conserved_Enhancer_Muations_and_Gene_Expression_in_the_ICGC_Cohort
Genes (378): BANP, TBCCD1, BMP4, FGFR2, TBC1D16, SYTL2, ADAT2, CREB3L1, CXXC5, SDC1, WDR75, ST3GAL1, ABL2, CTAGE1, MYBL1, ACVR1C, PDHB, EED, ANLN, KALRN, ABCB5, TM4SF1, CPEB4, ACOXL, AOPEP, CYB5A, SEMA3E, BMP7, SEMA3C, KLC2, HES1, AQP11, ITGB8, RPS24, DYSF, DPH6, SUSD1, PJA1, ABRA, RREB1, TTLL5, CCNL1, KLF5, GDA, RUNX1, P2RY1, AMBP, SALL1, GPR176, ADORA2A, KLF4, IGFBP3, KLF12, ENC1, FANK1, KIRREL3, DSG1, ARHGAP5, PTPRM, EHHADH, AVPI1, NSMCE2, CCN1, ZNF217, NAIF1, BCAS1, ACVR1, DCBLD2, FGF3, CITED2, TMX1, PLCB1, MYO1E, KIF18A, XBP1, SAP25, PTTG2, PACS1, LRFN2, FOXQ1, LAMC2, ZFP36L2, JUP, NSUN7, LY86, HNF4G, EEIG1, LPP, RBBP8, PFN2, DOCK2, ANAPC13, TM4SF4, ESRRG, PHACTR1, GLUL, STAT5A, MYOF, KIAA1217, ANO1, ACTG1, TRAF3IP3, PTPRO, UGCG, HGF, UBE2D2, MAP3K13, SLC22A2, CDYL, KIF2A, ARHGAP21, HMHB1, SUPT3H, SDCCAG8, LDB2, MACROH2A1, ZNF608, AHSG, RBM47, PDLIM4, TACR2, TIPARP, GREM2, LAMC1, ATXN10, ICAM2, CBX4, UCHL3, TGIF1, HSD11B1, TRIM2, PRKCA, STK38L, LRATD2, TM9SF3, SYNC, PLEKHM3, SHROOM3, ADAMTS9, SH3PXD2A, LAPTM4A, MREG, PRTFDC1, PPM1H, CRISPLD1, APOH, LGR4, LYVE1, ASB7, ZNF469, DSC1, NEUROD1, BTBD3, TSEN15, TP63, PLB1, SLC40A1, LMO7, MAP3K1, BMAL2, EGLN3, SLC16A5, TGFB3, MAF, CDC42BPA, ARFIP1, SMAD3, SRR, NR3C1, GPR37L1, PITX1, COL14A1, NUBPL, PDLIM1, LDHAL6B, TSC22D2, AKT3, ERBB4, TMX4, FOXI1, TOMM20, PIK3AP1, HAS2, CYP26B1, DST, TNNI1, PIK3R1, EDN1, HK1, ZNF678, GAN, RFTN2, FZD5, PREP, NFATC4, RAD51B, RASGRP3, FOXC1, STAT3, MRPS6, C1orf21, UNC5CL, HIBADH, SOAT1, ST3GAL4, FBLN1, CYP26A1, NYNRIN, PDK4, FN1, EEPD1, BDNF, HDAC9, TJP2, THBS1, ETV1, RAP2B, RND3, MYLK, CYRIB, SEPTIN11, HEY1, IFNE, BCL6, ARHGAP23, AGR3, FRY, ELF3, SMAD6, NFATC2, PTN, SLC44A3, BDH1, TMCO5A, PHLDA3, REEP3, PELI1, GMDS, SNN, NDRG1, TMSB4X, PDZRN4, LITAF, CPT2, UPP2, IMMP2L, BOD1, ZNHIT6, F3, MYC, SLC22A4, MOB4, PPP3CA, RAPGEF4, RBMS3, ZNRF3, RAI14, UMPS, GLIS2, PPP1CB, MAP3K2, TNFRSF21, FGF1, PALLD, BBX, FXN, DGKI, ERN1, GRHL2, SOCS7, CPN2, SPRED1, MAP2K6, GLIS3, COLEC10, AMOTL2, VASN, CORO7, LGALSL, MAPK10, KCTD1, CBR4, NFU1, AIG1, CLIC5, MAML2, TLR8, TNS3, LNX1, BTBD16, ZFP36L1, RANBP2, TRIB1, EXOC2, TMEM26, AGFG2, ADAM12, HIC1, MTAP, MAP2, MSX2, RASAL2, KCTD6, PTPN1, DEPTOR, MYO18A, ASB4, ADHFE1, PTPRJ, MTX2, TAF4B, FRMD6, ST8SIA2, CD47, KCNG1, BEND6, WNT7B, AHR, NRARP, ARID5B, LCP2, NFIX, ARHGAP24, CLNS1A, CDH13, BBOX1, EXD3, SEMA3D, DRD5, AAK1, SLCO3A1, TGFB2, LMX1A, ALDH1A3, PICALM, MON2, OXR1, NOTCH1, MRPS28, POU5F1B, MAL2, ATP1A1, SEMA3A, EXT1, PROC, IRS1, SPTSSA, EFNB1, SLC1A7, ZNF618, CDK6, LYL1, NUP160, BCL2L11, KCTD2, KCNJ16, NFIB, SPRY4, PLEKHA1, IKZF2, RXFP2, TENM2, EFNA5, ASAP1, EDAR, CEBPB, KLF3, ECI2, MED30, TPRG1, SEC16A, PI4K2A, TEX35, SLC2A9, CHIC2, EVX1, CCDC148, QDPR

Column: crc-24-0167_supplementary_table_17_suppst17.xlsx-Supp_Table17-Unnamed_1
Genes (19): ZNF236, PXK, VLDLR, FLT4, CMSS1, BRAF, SWAP70, SGK1, HYKK, METTL16, AFF1, LEF1, LMO7, PRKACA, SIN3B, ARHGEF10, ACOT11, MAP3K13, CHIC2
